Paper: PMC10091518
Gene lists read by software from the paper's tables and supplementary files (Rummagene). Names were converted to human gene symbols, whatever the organism studied; row order is not kept.

Column: 12884_2023_Article_5557.nxml--INDICATIONS
Caption: Robson obstetric groups to the overall CS rates. Out of the total number of **4**  Indications for caesarean section within each Robson group in women who gave birth at BUTH, NigeriaPCSPPLCPD/OLHDPFDMRBPM/ALMPPD/PTAPHPTLANRFOTHERS
Genes (8): APEH, CNTN3, ELP1, HP, NR3C2, PNLIP, PPL, PPP1CB
